Paper: PMC13651852
Source: Rummagene, which extracts columns of genes from supplementary tables. Genes are given as human symbols even where the study used another organism, and not in the table's order.

Column: sciadv.aef2217_sm.pdf-7-Unnamed_0
Genes (14): BTLA, GAPDH, IFNA1, IFNAR1, IFNAR2, IFNB1, IFNG, ISG15, MX1, SUMO1, SUMO2, SUMO3, SUMO4, TNFSF10
